Paper: PMC7593792
Source: Rummagene, which extracts columns of genes from supplementary tables. Genes are given as human symbols even where the study used another organism, and not in the table's order.

Column: Table_1.XLSX-Table_S1A-Upregulated_and_downregulated_genes_in_scRNASeq_HEL47_2_and_HEL24_3
Caption: of 136 genes in the scRNASeq analysis (genes significantly changed in both cell lines, **Supplementary Table S1A**)  List of differentially expressed genes upon flow exposure in (A) bulk RNASeq data, (B) scRNASeq data and (C) in combined analysis of bulk and single-cell RNASeq data  Click here for additional data file
Genes (166): A2M, ADAM15, ADAMTS9, AFDN, AIF1L, AK8, APLNR, APOE, APOLD1, ATOX1, ATP1A1, ATP1B3, ATP6V1D, B4GALT1, BCAT1, BCL6B, BIN1, BMP1, BRI3, C11orf96, C12orf57, C19orf33, CALCRL, CARHSP1, CD109, CD276, CD34, CD59, CD81, CDKN1A, CEMIP2, COLGALT1, COTL1, COX14, CYP1A1, CYP1B1, CYYR1, DAB2, DDAH2, DUSP3, DUSP4, DYRK2, EIF4EBP2, ELK3, EMP3, ENDOD1, EVA1B, FABP3, FAM167B, FLT1, FN1, FTH1, FTL, FXYD5, FXYD6, GCLM, GIT1, GJA4, GPRC5C, GSTO1, HAPLN1, HEG1, HES4, HIPK2, HMOX1, HS3ST1, HSPA12B, HTRA1, HYAL2, IGFBP4, IGFBP5, IL32, ISG20, ITGA9, JUND, KCNN3, KITLG, KLF2, KLF4, LAPTM5, LMO2, LRRC32, MCUB, MDK, MEF2A, MEF2C, MTRF1L, MYLK, NDRG1, NDUFA12, NHERF2, NIBAN2, NQO1, NRP2, OAF, PALM, PEA15, PLAU, PLEKHA1, PLIN2, PLK2, PLPP3, PLVAP, PLXND1, PMP22, PODXL, PPP1R14A, PRCP, PRKCZ, PTMS, PTPRB, PTPRE, PTPRG, QKI, RAB11A, RAB31, RAMP2, RAPGEF1, RAPGEF5, RBPMS, RGS5, RHOA, RHOB, RHOC, RIN2, ROBO1, RYBP, S100A10, S100A13, S100A4, S100A6, SCARB2, SDCBP, SEPTIN6, SERPINE2, SH3PXD2A, SHE, SLC2A1, SLC2A3, SLC3A2, SLC6A6, SLC7A11, SMAGP, STARD4, STING1, SVIP, SYNPO, TCIM, TEAD4, TEK, THBD, TIMP3, TJP2, TLNRD1, TMBIM1, TMEM184B, TNXB, TSC22D1, TSC22D3, TSPAN13, TUBA4A, TUBB2A, UBR4, VAMP5, VAMP8, ZFP36L1

Column: Table_1.XLSX-Table_S1A-Unnamed_2
Genes (134): ADM, ALDOA, ANGPT2, ANXA1, ANXA3, APLN, APRT, ARHGAP18, ARHGDIB, BST1, C1QBP, C20orf204, CA2, CALD1, CALHM4, CAV1, CBLN1, CCDC85B, CCN1, CCN2, CCND1, CCND2, CDK2AP2, CHCHD10, CHST1, CISD3, CITED2, CLEC2B, COPS6, CRACR2B, CRELD2, CTHRC1, CXCR4, DCTPP1, DCXR, DDAH1, DEPP1, DOCK9, DYNLT1, EBNA1BP2, EBP, EDN1, EIF2B2, EIF4EBP1, ESM1, FAAP20, FABP5, FAM43A, FAM89A, GALNT1, GCSH, GIMAP4, GMFG, GPX1, GPX8, GTF3A, HEY1, HLA-C, HLX, HOXB5, HOXB6, HPGD, HYI, ID3, IMP3, KCNJ2, LXN, MAST4, MGMT, MGST1, MPG, MPST, MRPL15, MRPL23, MRPS34, NETO2, NME1, NME4, NPM1, NPM3, OGFRL1, PDGFB, PDLIM2, PFKP, PFN1, PGF, PHACTR2, PHLDA1, PIM3, PLOD1, PRDM1, PRDX4, PRDX5, PRSS23, PRXL2A, RALA, RAN, RANBP1, RBM3, RFLNB, RGCC, RPL22L1, RPL3, RPL4, RPS19BP1, SAT1, SERPINB3, SERPINB4, SLC38A1, SLITRK4, SMS, SOD2, SRM, SSR3, STUB1, SYNGR2, TCF4, THBS1, TM4SF1, TM4SF18, TM7SF2, TMSB4X, TNFRSF12A, TNFSF10, TPM2, TRAPPC1, TSPAN15, TSPO, TSTD1, TUBA1B, TXNRD2, UACA, YIPF1, ZDHHC12

Column: Table_1.XLSX-Table_S1B-Upregulated_and_downregulated_genes_in_bulkRNASeq
Genes (649): ABCB6, ABHD13, ABHD17A, ABI3, ACAP2, ACER3, ADAM10, ADAM15, ADAMTS1, ADARB1, AFDN, AFTPH, AGAP3, AHDC1, AK8, AKAP13, ALS2, ALS2CL, AMOTL1, ANGEL1, ANGPTL4, ANKRD44, ANKS1A, ANPEP, AP5Z1, APOL4, APOLD1, AQP1, AQP3, ARFGEF1, ARHGAP31, ARHGEF11, ARHGEF15, ARHGEF3, ARID5A, ARL15, ARL4C, ARL4D, ARRDC3, ASAP1, ASAP2, ASXL2, ATOX1, ATP6V0A1, ATP6V0B, ATP6V0D1, ATP6V1D, ATP8B1, ATP8B2, ATPSCKMT, ATXN1L, B3GNT2, B3GNT7, B3GNT8, B4GALT3, BACE1, BCAR3, BCAT1, BCL6B, BRI3, BROX, BSN, C11orf91, C11orf96, C1orf115, CACNA1A, CALCRL, CAMKK1, CARD10, CARHSP1, CASKIN2, CASTOR1, CCDC69, CCDC93, CCM2L, CCN3, CCND3, CCRL2, CCSER1, CD180, CD276, CD34, CD4, CD52, CD53, CD81, CDC42BPB, CDCP2, CDKN2D, CDR2L, CFAP161, CFP, CHM, CHRM3, CHST11, CHST15, CITED4, CLCN5, CLIC2, CMKLR1, CNKSR3, COL23A1, COLGALT1, CPNE8, CPT1A, CRACDL, CRTC2, CRYBB2, CRYBB3, CSF2RB, CSRNP2, CTNS, CTTNBP2, CTTNBP2NL, CYP1A1, CYP1B1, CYP27C1, CYRIB, CYTH3, CYYR1, DAB2IP, DAPK1, DCLK2, DDIT4L, DEDD2, DENND2A, DENND3, DENND4C, DEPTOR, DIP2B, DISP1, DMRTA1, DNAJC1, DNASE1L1, DNM3, DOCK11, DOK4, DUSP18, DUSP22, DUSP3, DUSP7, DYNC1H1, DYRK2, DYRK3, EBF1, EDNRB, EFHD2, EFNB1, EHD2, ELFN1, ELK3, ELN, ELOVL1, EMC3, EMCN, EMSY, ENDOD1, ENTREP1, EPHB4, EPS15L1, ERBIN, ESAM, ESYT2, ETS1, ETV3, EVA1B, EVA1C, F2RL3, FABP3, FAM107A, FAM110D, FAM167B, FAM219A, FAM53B, FAR2, FBXO30, FBXW7, FCHO2, FGD6, FHDC1, FHIP1B, FHOD1, FIGNL2, FKBP15, FLCN, FMNL3, FNIP2, FRMD8, FSD1L, FTH1, FTL, FXYD5, FXYD6, FYRD1, GABRQ, GARIN1B, GARRE1, GCC2, GCH1, GCLC, GCLM, GGT5, GIT1, GJB3, GLS, GNAI3, GNAQ, GNGT2, GOLGA7B, GPAT3, GPAT4, GPATCH2L, GPCPD1, GPR162, GPRC5C, GRB10, GRM2, GSDMA, GSR, GUK1, HAVCR2, HDAC1, HDAC5, HEG1, HES2, HIPK2, HIPK3, HMOX1, HR, HS3ST1, HS3ST2, HSPA12B, HTRA3, HVCN1, HYAL1, HYAL2, HYAL3, IER5, IFFO2, IFT54, IGF2R, IGFBP5, IL16, IL34, INCA1, INF2, INPP5K, IPO13, IQSEC1, ISG20, ISLR2, ITGA9, ITPRIPL2, JARID2, JCAD, JPH4, KANK2, KANK3, KANSL1L, KBTBD2, KCNJ12, KCNMB1, KCNN3, KEAP1, KIAA0513, KIAA1671, KIDINS220, KIFC3, KLC1, KLF10, KLF11, KLF2, KLF4, KLF8, KLHL5, KRAS, KTN1, L1TD1, LAPTM5, LBH, LEF1, LIMK2, LLGL2, LMBR1, LMO2, LMO7, LMTK2, LPAR6, LPIN2, LRP12, LRP5, LRRN2, LSMEM1, LSP1, LUZP1, LYN, LYPD5, LYST, MACO1, MAFG, MALT1, MAP1S, MAP3K1, MAP3K2, MAPK11, MAPK7, MAPRE2, MAX, MCF2L, MCOLN1, MDGA1, MDGA2, MED13, MEF2A, MEF2D, MFNG, MFSD11, MGAT1, MGAT4A, MIDEAS, MIDN, MKNK2, MMRN2, MN1, MOB2, MTM1, MYCBPAP, MYCN, MYLK, MYO18A, NAA10, NAA80, NAGA, NARF, NAV2, NCALD, NCKAP1, NCOA3, NDRG1, NECTIN1, NEDD9, NFE2L2, NHERF2, NHSL3, NKAIN2, NLRP1, NOS3, NOTCH1, NOVA2, NPC1, NPW, NQO1, NR3C1, NRG3, NRP2, OAF, OAS2, OPN5, OSBPL8, OSGIN1, P2RY6, PALM, PCDH12, PCDHB10, PCDHB13, PCDHB14, PCDHGB6, PCDHGB7, PCF11, PCSK7, PHLDB1, PI16, PI4KA, PIP5K1C, PITPNA, PITPNC1, PITPNM2, PKD1L1, PLAU, PLEC, PLEKHA1, PLEKHB2, PLEKHF2, PLEKHG1, PLEKHG5, PLEKHO2, PLIN2, PLK2, PLPP1, PLPP3, PLVAP, PLXND1, PMP22, PNP, PNPLA8, PODXL, PPARD, PPFIA1, PPFIBP1, PPP1R9B, PPP3CC, PRKCZ, PRMT2IP, PRORP, PROSER2, PRXL2C, PSEN1, PTGDR, PTP4A3, PTPN12, PTPN6, PTPRB, PTPRE, PTPRG, PTPRM, PTPRR, RAB11A, RAB14, RAB21, RAB31, RAB37, RABGAP1L, RALGAPA1, RAMP2, RAP1B, RAP2B, RAPGEF1, RAPGEF4, RAPGEF5, RASL10A, RASSF3, RBPMS, RCN3, REEP3, REP15, RHOA, RIC8B, RIN2, RIN3, RIPOR1, RIT1, RLF, RNASE10, RNF115, RNF122, RNF13, RNF185, ROBO1, RP1, RREB1, RTN4R, RTN4RL1, RUSC1, RXRA, RYBP, S100A1, S100P, SAMD4B, SCML1, SCUBE2, SCYL2, SEC11C, SEMA3F, SEMA4B, SEMA4C, SEMA7A, SERTAD2, SEZ6, SFRP1, SH2B3, SH2D3C, SH2D4B, SH3BP2, SH3PXD2A, SH3TC2, SHANK3, SIGIRR, SIN3B, SLC14A1, SLC16A14, SLC17A5, SLC22A1, SLC24A4, SLC25A37, SLC2A1, SLC2A13, SLC2A3, SLC31A2, SLC35E4, SLC36A1, SLC38A12, SLC38A6, SLC38A7, SLC38A9, SLC46A3, SLC52A3, SLC6A6, SLC7A11, SLC7A6, SLC8B1, SLCO2B1, SLCO3A1, SLCO4C1, SLFN11, SLFN5, SLK, SMAD5, SMAGP, SMIM20, SNTB1, SNX25, SNX29, SOAT1, SOCS5, SOS1, SOX13, SP6, SPAG9, SPG7, SPMIP6, SPOCK2, SPRED2, SPTAN1, SPTBN1, SSH1, ST3GAL2, ST6GALNAC1, ST8SIA6, STARD4, STARD8, STC1, STIM2, STING1, STK40, STRN3, STYK1, SUSD6, SYN3, SYNE3, SYNJ1, SYT17, SYTL4, TACC2, TAMALIN, TANC2, TAOK3, TBC1D1, TBC1D12, TBC1D2, TBC1D20, TBK1, TBPL1, TBXA2R, TBXAS1, TCIM, TEAD4, TEK, TESC, TEX264, TFEB, TFEC, THBD, TIMP1, TIMP3, TJP2, TLNRD1, TLR4, TMBIM1, TMC7, TMEM127, TMEM131, TMEM184B, TMEM9B, TNFAIP1, TNFRSF1A, TNFRSF25, TNS2, TNXB, TPST2, TRAF6, TRAK1, TRH, TRIB2, TRIM2, TSC2, TSC22D1, TSC22D3, TSKU, TSPAN13, TSPAN14, TTL, TUBA4A, TUBB2A, TUT7, TXNRD1, UAP1L1, UBAP2, UBE2F, UBN1, UBR3, UBR4, UNC13A, UNC50, UNC5B, UPP1, UTRN, VANGL1, VCPIP1, VEGFC, VGLL4, VIP, VPS13D, VPS37B, VTI1A, WASHC2A, WSCD2, XKR4, YES1, YTHDF3, YWHAH, ZBTB40, ZBTB46, ZBTB7A, ZC3H12C, ZC3HAV1, ZFHX3, ZFP36L2, ZFTA, ZFYVE28, ZMIZ1, ZMIZ2, ZNF12, ZNF160, ZNF318, ZNF326, ZNF347, ZNF442, ZNF467, ZNF585B, ZNF608, ZNF75D, ZNF765, ZNF800, ZNF81, ZNF844, ZNFX1, ZSCAN5A, ZSWIM8, ZZEF1

Column: Table_1.XLSX-Table_S1B-Unnamed_2
Genes (525): AASS, ABHD14B, ACTMAP, ADISSP, AFMID, AGBL5, AGL, AHCY, AJUBA, ALDH1B1, ALDH7A1, AMOTL2, AMZ2, ANGPT2, ANK2, ANKS6, ANP32A, AOX1, APEH, APH1B, APLN, APOBEC3C, APRT, ARC, ARG2, ARHGAP18, ARHGDIB, ARHGEF28, ARMCX4, ARVCF, ASH2L, ATP5F1A, ATP5F1D, ATP5MC2, ATP5MJ, ATP5MK, ATPAF1, ATXN10, B3GALT9, B4GALT2, BAIAP3, BAX, BCAT2, BCL7C, BMP4, BMP6, BOK, BST1, BTBD2, BTF3L4, C17orf75, C1orf35, C1orf94, CALHM4, CALHM5, CAP2, CARM1, CARS2, CASP8, CBR4, CBX7, CCDC71, CCDC71L, CCDC81, CCN1, CCN2, CCND2, CCR10, CD274, CD69, CDK16, CDK2AP1, CDK2AP2, CERS1, CFAP418, CFAP97, CHD3, CHID1, CHST14, CIRBP, CITED2, CLEC12B, CLEC1A, CLEC1B, CNP, CNTNAP1, CNTNAP3, CNTNAP3B, COG8, COL25A1, COLEC10, COPE, COPS6, COQ5, COX4I1, COX5A, CPSF4, CRACR2B, CRELD2, CRIM1, CRTAP, CSDE1, CTBP1, CTH, CXADR, CXCL1, CXCL5, CXCL8, CYB561, CYB561A3, CYC1, CYRIA, DACH1, DALRD3, DAPK2, DCBLD1, DCTD, DCTPP1, DCUN1D3, DCXR, DDAH1, DDB1, DDHD2, DGUOK, DHTKD1, DIS3L, DNAJC19, DPPA4, DTD2, DYNLT1, DZIP3, E2F5, EBPL, ECI1, EDN1, EEF2, EFEMP1, EIF2S3, EIF3D, EIF3G, ENAM, EPB41, EPRS1, ERCC2, ETAA1, EXOC6, EXOSC5, FAAP100, FAAP20, FABP5, FAM131A, FAM161A, FAM43A, FASTK, FBXW8, FBXW9, FGFBP3, FJX1, FKBP8, FNBP1L, FOCAD, FRMD6, FRMPD2, FSD1, FUZ, FXN, GADD45A, GALK1, GALNT1, GALNT14, GALNT8, GBX2, GCAT, GCN1, GDF11, GDF7, GIMAP8, GJA1, GMFB, GMFG, GNB3, GOLPH3L, GPM6B, GPS1, GPX4, GRAMD1C, GRK5, HACD4, HDDC3, HDGF, HEBP1, HHEX, HIF1A, HIP1, HIVEP1, HMBS, HNMT, HOXB5, HPDL, HTR1B, HYI, IDNK, IFT122, IGF1, IGFBP1, IKBKE, IL18R1, IL1A, IL1B, IMP3, IMPACT, IMPDH2, INO80C, INSYN2B, INTS11, IRAK1, ITPRIPL1, IVD, JADE1, KARS1, KCND2, KCNJ15, KCTD18, KLHL3, KMT5C, KRT80, LCP2, LDLRAD3, LIN28A, LPAR4, LRATD2, LRRC20, LRRC27, LRSAM1, LSM11, LY6K, LYRM1, MACROD1, MAGI1, MAP2K6, MAP3K15, MARCKS, MAST4, MBTPS2, MCC, MDH2, ME3, MECR, METTL26, MKLN1, MLLT1, MLST8, MMP10, MOGS, MPG, MPI, MPP2, MPP4, MPST, MRI1, MRPL19, MRPL23, MRPL40, MRPL49, MRPL51, MRPS21, MRPS34, MSTO1, MT2A, MTA1, MTMR1, MTMR4, MYC, MYH10, MYL6B, NABP1, NABP2, NAT14, NDUFAF3, NEDD1, NEFH, NIPSNAP1, NIPSNAP2, NME4, NMT2, NPFFR2, NPM3, NRG1, NT5C, NT5C2, NT5DC1, NUAK1, NUBP2, NUDT16L1, NUDT17, NUDT22, NXPH2, OGFRL1, OPLAH, P3H3, PABPC1, PABPC4, PAFAH1B3, PALMD, PARK7, PARP8, PCBD1, PCBP2, PCBP4, PCCB, PDE4B, PDE7B, PDGFB, PDGFC, PDHB, PDP1, PDP2, PEX10, PFKM, PHF13, PHLDA1, PHLDB2, PIDD1, PIK3CD, PIK3CG, PIM2, PIM3, PITPNM3, PLGRKT, PLOD2, PLPP7, PNPLA2, POLDIP2, POLR3H, POU2F2, PPM1M, PPP1R35, PPP2R3A, PPP2R5E, PRDX5, PRMT1, PRPF40B, PRPSAP2, PRTFDC1, PRUNE2, PSIP1, PSTPIP2, PTGES2, PTPRF, RAB26, RAB34, RABL6, RAC3, RACK1, RALA, RANGAP1, RCAN1, REPIN1, RHBDF2, RNASEH2B, RNF144B, RNF152, RNF41, RPL10, RPL10A, RPL12, RPL13, RPL13A, RPL15, RPL18, RPL18A, RPL22, RPL23, RPL23A, RPL28, RPL29, RPL3, RPL35, RPL35A, RPL36, RPL37, RPL37A, RPL4, RPL5, RPL8, RPL9, RPLP0, RPP25L, RPS14, RPS15, RPS15A, RPS16, RPS2, RPS21, RPS29, RPS3, RPS6, RPS7, RPSA, RTL10, RTL5, SAMD1, SARM1, SCAND1, SCRN1, SDHAF4, SELE, SERPINB3, SERPINB4, SFXN2, SFXN4, SH3GLB2, SHMT1, SIRT3, SLC11A2, SLC24A1, SLC25A12, SLC25A15, SLC25A29, SLC25A30, SLC35F2, SLC35H1, SLC38A2, SLC39A13, SLC46A1, SLC50A1, SLC75A1, SLC9A5, SLITRK4, SNRPA, SNRPD2, SOCS1, SOST, SPAAR, SPTA1, SRRM3, SSBP3, ST3GAL6, STAMBP, STK32C, STK33, STUB1, STX10, TADA3, TAF6, TAF9B, TANK, TARBP1, TARS2, TATDN1, TBC1D5, TFPI2, TGM2, THBS1, THOC5, TIFA, TIMM17B, TKFC, TM7SF2, TMCC2, TMEM120B, TMEM14B, TMEM170B, TMEM177, TMEM178A, TMEM235, TMEM237, TMEM243, TMEM98, TMSB4X, TNFRSF10B, TNFSF15, TNPO2, TOMM20, TPM2, TRA2A, TRAF7, TRAPPC1, TRIAP1, TRIM25, TRIM28, TRIM5, TRIM65, TRPM6, TRPT1, TSPAN15, TSPO, TUFM, TXN2, TXNDC5, TXNRD2, UACA, UGCG, ULK2, UNC5A, UROD, USE1, VDAC2, VIM, VLDLR, VPS25, VPS36, VWA5A, VWA8, VWF, WARS1, WDR54, WDR86, XIRP2, XPC, XRCC1, XXYLT1, XYLT2, YDJC, YJU2B, YPEL2, ZBED11, ZBTB18, ZC3H7B, ZDHHC12, ZMYM3, ZNF462, ZNF581, ZNF696, ZNF839

Column: Table_1.XLSX-Table_S1C-Upregulated_and_downregulated_genes_in_scRNASeq_and_bulkRNASeq_combined
Genes (99): ADAM15, AK8, APOLD1, ATOX1, ATP6V1D, BCAT1, BCL6B, BRI3, C11orf96, CALCRL, CARHSP1, CD276, CD34, CD81, COLGALT1, CYP1A1, CYP1B1, CYYR1, DUSP3, DYRK2, ELK3, ENDOD1, EVA1B, FABP3, FAM167B, FTH1, FTL, FXYD5, FXYD6, GCLM, GIT1, GPRC5C, HEG1, HIPK2, HMOX1, HS3ST1, HSPA12B, HYAL2, IGFBP5, ISG20, ITGA9, KCNN3, KLF2, KLF4, LAPTM5, LMO2, MEF2A, MYLK, NDRG1, NHERF2, NQO1, NRP2, OAF, PALM, PLAU, PLEKHA1, PLIN2, PLK2, PLPP3, PLVAP, PLXND1, PMP22, PODXL, PRKCZ, PTPRB, PTPRE, PTPRG, RAB11A, RAB31, RAMP2, RAPGEF1, RAPGEF5, RBPMS, RHOA, RIN2, ROBO1, RYBP, SH3PXD2A, SLC2A1, SLC2A3, SLC6A6, SLC7A11, SMAGP, STARD4, STING1, TEAD4, TEK, THBD, TIMP3, TJP2, TMBIM1, TMEM184B, TNXB, TSC22D1, TSC22D3, TSPAN13, TUBA4A, TUBB2A, UBR4

Column: Table_1.XLSX-Table_S1C-Unnamed_2
Genes (54): ANGPT2, APLN, APRT, ARHGAP18, ARHGDIB, BST1, CCND2, CDK2AP2, CITED2, COPS6, CRACR2B, CRELD2, DCTPP1, DCXR, DDAH1, DYNLT1, EDN1, FAAP20, FABP5, FAM43A, GALNT1, GMFG, HOXB5, HYI, IMP3, MAST4, MPG, MPST, MRPL23, MRPS34, NME4, NPM3, OGFRL1, PDGFB, PHLDA1, PIM3, PRDX5, RALA, RPL3, RPL4, SERPINB3, SERPINB4, SLITRK4, STUB1, THBS1, TM7SF2, TMSB4X, TPM2, TRAPPC1, TSPAN15, TSPO, TXNRD2, UACA, ZDHHC12
